Paper: PMC5219731
Source: Rummagene, which extracts columns of genes from supplementary tables. Genes are given as human symbols even where the study used another organism, and not in the table's order.

Column: 12864_2016_3399_MOESM6_ESM.xlsx-Sheet1_2-gene_symbol
Genes (2167): PAPOLA CCNE1 GAD2 ITGA3 POLR2K HDAC9 CAPNS1 MAP3K10 CABIN1 BID BCL3 RBL1 ASAP1 CCN1 PPP1CC ATP6V1A RASSF5 ARHGEF5 XPO1 TJP1 SOX4 SMAD2 PHC3 HNF1A ACTN4 TOLLIP ZEB1 CXCR5 MMP15 MAGI2 CBLL1 WNT7B CHMP1A CTNNA2 SOCS2 DAB1 PPP1CA PPP1R11 SOCS7 RANBP2 RAB11FIP2 PYGO2 ERBB4 BMPR1B INPP5B AKT1S1 EIF3A KREMEN1 PNPLA3 CD80 MMP16 PICK1 CSF2RA EPN1 MAX PRKCE CREBBP IL27 GNB4 SOX13 BCL2L11 SEMA3D SMURF1 PPP1CB DIAPH2 ARG2 NR2F6 GNG5 ANGPTL1 DYRK1A NCKAP1L DBF4 GOSR1 PLEKHA3 ITPR2 PPP2R5A SLC25A4 TIMP3 MYL1 NOCT CCN2 SMPD4 CSNK1G2 F2RL3 BECN1 COPB1 ATG16L1 ANAPC11 PIK3R3 NAPB IL10RB WNT4 AP2B1 IL37 ANGPT2 WNT2B ZIC3 AJUBA DUSP10 RNF111 WASL TLN2 DTX3 GSTM4 ALDH1L2 GAS2 NCOA2 GNB5 RHOG HAND1 NTNG1 CASP9 RARG CAV1 DIRAS3 CDKN2B ULK1 SMURF2 ROCK1 FGF2 PLD6 ALDH4A1 ATG9B WNT10B RYR2 CSTF2 OAS2 ADAM8 HES1 PPIB PIK3C2B AKT3 RUNX1 DCX IL36RN ADCY2 EPHA10 VCAM1 SEMA3F ELF4 CRB1 FZD9 ADAMTS4 ESPL1 STAM CCR3 PIK3R1 STRADA MMP28 ATP2A2 NOS3 PLEKHA1 CKM TGFBR1 MS4A2 SUFU IL17RA EIF5 NTRK3 TLR2 DNM2 CCL16 ABL1 GNA15 RPL28 SNX9 MGST1 MRAS TLE4 ETS2 MAPK3 SFRP1 NFIX MAPK11 CLTC SLAMF1 PLA2G4C SH2D1B DNM3 NR4A1 HNRNPA2B1 FRK IL12A RALB ADAM12 COL1A1 RPTOR PLCD1 TIAM1 USP9X PFKFB2 ADAM30 DLL4 MAGI3 DPYSL2 STAT4 SKP1 FOXG1 GRM4 PFKL GNAI3 CPSF4 DGKZ CD27 NECTIN2 MEF2C PDE1C CHRNB4 CLDN5 FOXH1 ALDH7A1 CTNND1 AKT1 SMO DTX2 TGFB1 VPS33B BAIAP2 AP2A2 CTHRC1 MYL12B TUBB3 HTR2B JAM3 ROBO1 JAK3 SLC25A10 STK4 CHD4 SMAD5 TTN NFKBIE MAPKAPK3 IL12B ELF5 RAPGEF1 TMSB4Y EIF3L FGFR3 CREB5 TASOR RAB11B MMP1 GNAI1 RPS6KB2 NUDT21 H1-10 ACACB TDP1 INPPL1 TIRAP PRKAG2 AP1M1 VPS39 CLDN22 IKBKB MAGI1 EFNB3 STAG2 LEF1 MST1R ONECUT1 PLCB3 MAP3K4 SRF PDE6B MMP14 PIP4K2B PPP2CA TUBA8 KPNB1 CASP12 GADD45A CCNA2 TUBG1 CDC25C PAK3 MAGED1 SMAD6 RPS29 DFFA CD8A MAP2K7 CNKSR3 EIF4A3 GRIN3A PLA2G2D RHOT1 RGS3 IL6ST DOK4 EIF2B2 IL2RG CSHL1 AMPH ARHGAP6 IL2 FOS CLDN19 WIPF1 HTR2A ASH2L MAPK7 DRD1 TSC1 JUN TLR5 TUBB6 ALDH3A1 EIF2A RUVBL2 RAP1A COL5A3 GNG12 HDAC4 FGR PLD3 CNR2 RPL37 BRCC3 ADAMTS5 APC CNTFR ITGB8 SRGAP3 HLA-E SEMA3G ATP6V1B2 WASF2 INHBB EIF4A1 PRKG2 ATP6V0D2 AHRR RPS6KB1 TCF12 CRHR2 NCSTN ACE GLIS2 GNG7 RPS6KA3 PLCH2 HEY1 CDK6 COPG2 ENAH PSENEN DOK2 CLIP1 ID4 PAK6 CATSPER1 ITGAX RFNG PTGES3 SMARCE1 DHFR PAIP2 SRGAP1 NLRP3 DIAPH1 PPM1B PODXL2 VCL SEMA4D SMPD3 BAG4 CDC27 F11R CSN2 ZFHX3 IL33 CPSF6 TP53BP1 SMAD7 IFNA8 PPM1D DTX1 PPP1R3C SH3GL3 PLAAT3 PDE10A BCL10 ERRFI1 WNT5B MICB S1PR2 BDNF GRM6 ATG4A SCRIB NOTCH3 ABCB1 NPM1 SAP18 HDAC7 NFATC1 PARD6G AXIN1 GIT1 PPP2R1B GTF2B TPP1 PFKM TLK1 KIF11 AK6 TWIST2 DVL3 ARID2 PPM1A LATS1 KPNA1 MCM3 NOS1 CRHR1 CD244 FKBP1A PDE7B NAIP CNR1 GRB10 SLC16A10 RASSF6 FLNC NRP1 CHRNB1 LAMC3 CDH5 PLEKHA2 FRMD6 SOCS5 MYT1 BMP8B CUL1 PRDX6 CCNB1 CSNK2A2 RPS24 BIRC6 RIF1 GSTA4 SH3GL1 CLTA WWTR1 ADAM22 SQSTM1 ITGB1 ACTA2 PAK1 FGD1 HMMR RAC1 KDM5B ACTN1 GNAI2 LRP6 ARHGAP5 LEFTY1 TNKS RAB5C DNMT1 SRGN BIRC5 IKBKE TGFA FNBP1 GLI3 HLA-F PTPA RPA1 PLA2G2F BTG2 PRKAR2A AP1S3 ITGA2 LIPE MSN RPS6KA6 COPB2 FGF12 TAB2 MAML2 TGM2 ELMO2 ADCY10 PFKFB4 CAP1 PA2G4 LAMA5 NFKB1 MAML1 NQO1 RANGAP1 MYH14 ECEL1 POLR2E MAPK9 PIP4K2C PICALM TLK2 PALS1 IL18R1 PPP1R7 LMNB2 PDGFRA RAB5B PTCH1 MEF2A SEMA4B KPNA4 ELP1 CASP8 CCL17 ADCY3 POLR2C F2RL2 ITGAL UBE2V1 ICA1 CDK5R1 RARB SHARPIN ALDH9A1 CSNK1E NR5A2 HMGCR E2F6 PRR5L FASLG RTN4 CD34 SEMA6B CHUK ELF3 TNFRSF10D PTPN1 POLR2F TFDP1 RALA ARHGEF6 PPP1R12B HSP90AA1 HIPK2 SEMA3C SLC19A1 RUNX2 CAMK1G FYN TNFRSF11B SOX12 ADAM17 EGF ATP6V0A2 PIK3R5 DKC1 HLA-DOA PLK1 WIPI1 FST FANCD2 SAA4 MTOR EDC3 PDE3A TLR10 ANKFY1 FGF11 NR5A1 SUDS3 CHP1 UBC MAP4K5 MYL9 ZC3HAV1 FGF7 TEK RND2 IRF7 JMJD7-PLA2G4B PPP1R10 MGST2 ID3 HGF RASSF1 MAP2K4 CASP6 XRCC5 CDT1 MC1R HSPB7 ALOX12 LAMC1 SPTBN2 SOX5 MPDZ XIAP NOTCH1 GRM5 AGGF1 IFNA7 TUBB NRG2 ORC5 ISL1 ARHGEF15 SPN CLDN23 GRIN2D TERF1 ARAF XCL1 CHRNA5 IL9R ORC4 EIF4G3 DRD5 ATG12 MAP3K20 SHB ADAM9 ADCY9 PIN1 PIAS3 DKK3 DYNC1LI2 GDNF EEF2 ZBTB12 VPS37B ADRA1B S1PR5 PTPN11 ABLIM3 KRAS RPS6KA2 PRLR AGO3 CAPN7 PARP14 TWF1 FLNB RB1CC1 JARID2 FOXO4 ADAM11 ITPR1 SMC1A BIRC2 PIK3CD ALDH18A1 CTTN SMARCA4 RFX4 EFNA1 ARF5 MRC1 TLE3 ARHGEF7 STX16 SLC2A4 PARVA E2F2 SERPINA1 KAT2A FZD5 LAMP1 ENPP7 RPS6KA5 IL15 RXRA APOD TCF4 MYO1E PLPP3 KDR LDLR PAK2 ITGA7 YWHAB ART1 NRG1 HRH1 WEE1 SYNJ1 CCL22 SEMA7A GNAT1 ARHGAP26 YAP1 IGFBP1 PRKACG WDR33 GNAO1 MTA2 NFE2L2 TOP2A NTRK2 HSPD1 ESR1 ZNF875 FOXA2 LEP GNAL REST MYLK3 FN1 SRGAP2 MYD88 SOX6 M6PR RAB5A SOS2 NCOR2 AP1B1 EIF3H NR2F2 CDC25A PPP2R5D ARHGEF11 DDIT4 PELI1 MKNK1 ACVR1B WNT3A PSEN2 IL1RAP EFNA3 GSK3B VEGFA COPA PLCB2 SMARCA2 CLDN3 DDR1 CARD11 ERBB3 DUSP4 MAPK8IP2 TJAP1 SELPLG SDC1 JAK1 CDC42EP2 SEMA4G PLCE1 NDEL1 HLA-A NAPG IL3 LAIR1 CD48 SMPD1 GRIK3 FOSB VAPA GPLD1 SDC2 SLIT1 PNPLA2 TNFRSF1B ORC2 PTGS2 SOCS1 GUCY1A1 BMPR2 MAP3K3 E2F3 TNFRSF10B GAD1 CLTB WNT8B TNKS2 TWIST1 ARHGEF2 TOB1 MPO TNS1 TRAF3 ACIN1 SOCS3 IRAK2 PDE3B WNT16 PLS1 IRF1 EPHA5 MFNG HES5 SFN HLA-B TRAF1 PIP5K1B CNGB1 AK3 ITGAM MYL12A EPHB3 SKIL FOXA1 CDH1 MAPKAPK2 PDE8B HNRNPA1 SORBS1 SOX7 CAST PARP3 IFNB1 CLDN6 ARNT PDE4A PIK3AP1 ARHGEF12 NFIA AZI2 GSTM2 NXN WDFY3 PARD6B FGF16 COPG1 EIF2B1 MMP25 MCM4 ITGA9 AZU1 SMARCC2 SEMA4C CTNNA1 FES RAF1 IL36B IL1RN MEF2D EPHA7 MPRIP PPP3CA BTRC CTSD ARHGEF4 CPT1B EPHB1 BAD MAP3K13 POLR2J PLD2 LASP1 ALDH1A3 AK4 SAV1 CREB1 PARD3 MCM6 AMHR2 ACTR2 CCNE2 GRIN2B APPL2 PARP12 GFRA4 PIP5K1A UCN CLU ACTB AKT2 YWHAG SFRP4 APH1B PLK2 MYSM1 ELMO1 GNG2 NTF4 POLR2D ITGA1 PLXNB2 SFRP2 ATG3 PLCD3 PTPN12 DPYSL3 CHRNE GNB2 NTF3 SOX1 PLA2G3 GATA4 FCER1G RHOA EFNB2 EIF3J ACVR2A GRM7 TNFRSF10A BTG1 SHC3 RND3 LFNG TNFRSF21 ZYX FGF9 HUS1 MMP3 NCK2 SP4 AP1S1 EIF4E CXCL8 LOX SH3GL2 EIF4B STAT1 FASN ARF4 ALDH3B2 STAT2 PMEPA1 PGF HGS SSX2IP MAP1LC3B SOX2 CD247 ZNF423 AURKA DLG5 MYC OCRL TLX2 VPS41 TAB1 EPHA8 CDK7 SOCS6 SP1 LDLRAP1 PTPN7 FZD10 GRB2 CD28 GRINA GNB3 PRKAB2 PTEN CYP1A2 TRAF5 NGFR FGF5 PARP11 WNT5A L1CAM SERPINB9 MAP3K14 CD3E CCND2 ARTN CASP2 PPP2CB COL2A1 RHOU ATM SOX3 CRK MAP2K1 FLOT2 RBBP4 RBL2 CPT1A RPL13A CERK SMARCC1 RPL36A PRF1 IL2RA DLC1 ID2 ACTN2 LINGO1 RAB4A TRAF2 ATF2 LHX5 ARHGEF1 FGF23 KAT6A SHC1 RPRM SH3BP4 RHOC SIRPA IRS1 LPAR1 IFNA16 CFL1 PLCG2 EXOC7 CDK2 TSPAN4 IFIT3 AXL CEBPB CLDN11 EPHA4 CHRNA3 GYS1 SP3 DCTN4 TGIF1 CD44 IGFBP7 TLR9 RPL22L1 CXCL1 PTK6 DNM1 SMARCD1 PIM1 PHC1 THPO HSP90B1 ALDH3B1 ATMIN IL10RA FGF13 NBR1 ROCK2 HTRA2 PRKD3 SNAI1 IGF1 MMP10 PIK3R2 CCR5 TBXT IQGAP3 MAP3K6 AFDN TNFSF10 TXK GRID1 PFN2 CPSF2 ITGA4 DAAM1 ITGAD BMP7 SH3BP2 SLC25A6 SOX10 CFL2 ITCH ADAMTS8 NRTN GRIA2 MAP4K3 CXCL10 GRK2 HMGN1 TICAM2 DPYSL5 F2RL1 AKAP5 PDGFRB ATG4B CSNK1D PIK3C2G ATG4D SMC2 TNF TSC2 ESX1 HMGA2 POLR2L ANAPC1 TYRP1 CAPN9 RDX DOK7 MAPK14 IGF1R FRAT1 YWHAE ITGA8 PRKCI RNF41 AK5 RFX5 CATSPER2 ATG4C PDE6A RECK TUBB8 BMP1 RAD50 RFC3 SMAD3 RSU1 PTK2B DPYSL4 MAST2 CREB3 DYNC2H1 SLC25A3 NLK NPR1 TAP2 SOX11 MRC2 ARPC4 FARP2 APOF IL6R GNAZ VAV2 NUMA1 UNC5D PDE1B SH3KBP1 HSP90AB1 FLT1 MAPK1 GLI2 IGF2R RAB4B GIT2 ERAP2 EPB41 SPTAN1 AP2M1 CSF1R EIF3E FZD7 WASF1 F2 LLGL1 VAMP3 PPARG NCOA7 WWP2 FZD2 CAPN11 HRH3 RPA2 PPARD PDGFD IFNAR1 EREG PAFAH1B1 MAP4K4 GBX2 LYN CAV3 FAS MAPRE2 GHR CNGB3 FCAMR ADAMTS6 HNF4A PLXNB3 POT1 EIF2B5 IL2RB GFRA2 TRIP11 FCGR2C DOK1 RB1 PFKFB3 VPS33A PLA2G5 FZD1 ADAM28 ATF1 OCLN TRADD ITGB3 CXCL6 CLDN18 EIF3C GNG13 PRKD1 SLC2A3 KPNA6 MRE11 SET APC2 IRAK4 ARRB1 ROR1 TNFSF9 YBX3 PPP1R14C TUBB4A DYRK1B LBP RAB11A AAK1 MAP3K11 HES7 TLR1 VTI1A ETS1 POLA1 SLC23A2 SDCBP GNA12 PDE1A TREM1 PARP1 RRAS2 RBPJ RYR3 JAG1 BMP6 IGFBP3 GLG1 PTPMT1 NR3C1 KPNA2 EIF1AX RPS20 CXCR2 PLA2G4A MAP2K3 PPP1R8 CNTF RPA4 LIF GRIA4 AMOT PRDX5 GNAQ DCC CD2AP ITSN2 PTPN2 IFNA14 PCNA TTF1 BAX KNG1 DNMT3A TSPAN5 ATG10 AOC3 ELK1 FOXO1 CCL7 ATG7 HOXB5 RBBP7 MMP7 UNC5A PPP1R3D ECE2 CDC25B FGF14 PAFAH1B2 MED1 ATG9A RHOF EFNB1 TFE3 SNCA HSPB2 CHEK1 RAB7A EIF4EBP1 CAB39 CRIPTO GNG4 CSNK2A1 FZD4 PLXNB1 FBLIM1 PARVB RHOB PRKAR2B GRIK2 RAG1 ITGB4 FGFR2 MYH9 NCKAP1 TSPAN6 INPP5K OSMR TGFBR3 TLR7 FERMT2 TLR6 INHBC NFIB VDR PIK3CG SRC PRKAA2 CAPN1 DLG3 FGF18 ELF2 KAT2B LGR4 SMAD1 PIK3CA EIF4EBP2 CASP7 ARPC5L ZBP1 TLE1 NRG3 PPP3R2 AGER MAP3K5 NANOG ACP1 EXOC8 AK2 MAPK10 EP300 HRH4 MAML3 ITGAV RND1 ELAVL1 PLA2G1B ESRP2 ABI2 FGF1 COPZ1 PDE4D JAK2 PCYOX1 APBB1 CNGA2 PIKFYVE FSCN1 SPRY2 GUCY2C ADAR YWHAZ NAPEPLD RPL14 MMP13 GYS2 IL1R1 SLC9A1 NKX2-5 JAG2 GSTP1 CD3G SOCS4 NUMB KAT7 IFNG CEBPA CD55 VPS18 MAP3K1 PIK3C2A SORCS1 CRADD RAP1B SSH2 SKI TANK HDAC1 MAP2K6 AHR MAPK13 GAB2 CDK4 ARHGAP35 MAP3K12 KIF7 PLA2R1 PRC1 ITGA6 CACNA1A LYVE1 RPS23 ALDH1B1 PIP4K2A NGEF EIF2AK3 ADAM18 CCKBR RPL22 EXOC4 PAX3 SSH1 MAPT ANGPT4 ICAM1 PTPN13 CDK1 NFATC4 SH3GLB1 EIF2AK2 MITF CDC7 AGTR1 PLXNA1 KITLG ID1 ITSN1 ALDH8A1 PPP3CB AGO1 SERPINE1 TP53BP2 GNG3 OTX1 ADAM10 MINK1 CDH3 MDM4 GJA1 ADCY7 PIAS1 PRKAB1 GSTM3 ARPC5 PABPC4 TWSG1 SEMA4F COL18A1 CLSPN FOXP3 IL11 ITGA10 PROK1 PSEN1 GAK HSPA8 SLC35A2 IRAK3 CAPN2 PRICKLE1 NSF LRP1 TCL1A ATF4 GRIK1 GRM3 DLL3 SOS1 H1-0 PTPN6 IFNK DKK2 CDC34 STAT5B ITPR3 EPHB4 MST1 CLDN16 SOX9 PDE6D PLCL1 IL7 EIF4G2 EPHA2 ITGB2 CLDN2 PDLIM7 DFFB PIK3R6 RPL4 ADIPOQ PPAT TEAD1 PDE7A CLDN15 TNFSF15 BBC3 CASK ARHGAP12 EGFR IRAK1 LAMP2 RET FGF6 NSMAF PDGFB MAP3K9 HNRNPK PDE11A CFTR TRAF6 SSTR2 ANAPC7 HOXB9 ALDH3A2 TLN1 APOB FURIN NOTCH4 GRIN1 ADCY6 LIMS1 TNIP1 ADRA1A CCNF PLCD4 BMP8A PPP1R12A VANGL1 ADRB3 TNFAIP3 DSP EIF2AK4 CARD10 NOD2 MMP26 GLIS1 CDKN1A C1QA SIX3 RAP2A IL15RA MADD PDGFA CCND3 CTLA4 AIFM1 EIF1 CCL5 TNFRSF14 PAK5 EIF2S1 IRS2 SPHK2 ADAM19 JUND RXRB HIF1A ARPC2 ATP6V1E1 RPL27A TIPARP DCN ADCY1 MPPE1 ARHGEF10 SPHK1 PTGER2 DOK6 PLCG1 PPARA CBX5 PPP2R5B DGKB KLK3 GNA13 TERF2 NGF CAPN5 IL10 CDC23 SMARCD2 GFRA3 TNFRSF25 INHBA SALL4 NOX1 ADRA2B IQGAP1 CNTN1 ARF6 CDC42 RELN EFNA2 RFC5 MAPK8IP3 SIN3B BCL2L1 CYFIP2 CHRD IL6 NRP2 ARF1 TSPAN7 ALDH16A1 NOS2 SPRY1 CDKN2A HRAS DKK1 PRKAR1A E2F5 HLTF HMGA1 ZAP70 MDC1 KIF23 GNB1 KALRN HNF1B PLA2G4F ARFIP2 SEMA3B MMP17 ARHGAP1 NCOA1 FGF3 TNFSF13 DAB2 ENPP6 ATG13 PPP2R5E PPP2R5C NEDD9 PCGF6 DVL1 WNT9B MBD2 MAPK4 RIPK1 MECP2 UBTF ALDH1A1 BMP4 ACTR3 NCOA3 ACVR2B HIP1R HIP1 ALDH1A2 MEIS1 TRIM24 TIMP2 MAGIX PFKP CDX2 LCK PPP3R1 FZR1 LMO7 ADCY5 WNT6 YWHAQ PPP2R2A FRZB ADRB1 SLK IGF2 TNFSF11 ACACA ATP6V0A1 S100A8 INPP5D NRAS APPL1 JUP FZD3 BMP2 GNL3 APAF1 CLDN1 ADRA1D ADRA2A AGT CAMK2B IL4R LIMK2 SMARCB1 NACA VAV3 RAP2B DCT CDYL ABL2 MAF TGFB3 SLC25A13 CBL IL36A RSPO3 ERBIN HEY2 IGSF5 VEGFD MMP11 BAK1 POLR2A TLR8 EEF2K FOXO3 ARPC1A BMP3 MALT1 IFNAR2 PTK2 JUNB GRM2 TBX5 MYLK ZEB2 FOXC1 DAP3 RAD9A RAD1 TFRC AGTR2 MET WWC1 POU2F1 MAP1LC3A PARP16 SEMA6D PAK1IP1 SH2D2A CSNK1A1 MAPRE1 BRK1 SLC12A2 SNAP25 RUNX3 MYO6 MAP3K2 AK1 HTR2C IFIT2 GATA6 MAPK12 YWHAH CASP3 CDC42BPA TMEFF2 TRIP12 BCL2 HERC2 PDCD6IP IFNA2 ABLIM2 IL1A DUSP8 ADAMTS2 SLC2A1 PRKAR1B PDE8A AP1G1 RFC4 PAPPA2 PPP2R1A MMP24 S1PR4 IL36G ROR2 CLDN8 SMAD4 LYZ STAT5A UNC5C CSTF3 ITK TCF7 NEUROG1 TUBB1 DOCK1 PARP8 FAT4 CSNK1G1 EIF2S3 ACVR1C ARF3 TERT PXN TJP2 MMP2 FLOT1 DNMT3B VIM ELK3 PRKDC PPP2R3A NOG ADRB2 LRP8 FYB1 ATG5 CLDN10 IL38 ACTC1 MAP3K7 FGD3 CABLES1 CPSF1 MYO7A FZD8 WIF1 EFNA4 PRKG1 PLA2G4D CAPN3 HLA-DOB LEFTY2 ATP2A3 ARID4B SEMA6C ARCN1 MARK2 BCAP31 INPP5F PAX6 EGR1 NEDD4 PATJ GRIA3 HDAC8 PRKCB KPNA3 CCND1 FGFRL1 TNFSF13B BORA NECTIN1 RAB8B DNM1L FGF17 AP2A1 STK3 CD86 CDKN1B BCL9 CYP1A1 GRM8 SHANK2 SEMA5A PRKCQ YKT6 APOL1 KSR1 NOTCH2 NFATC2 ABHD3 GRIA1 CHRNA10 NOX4 DIAPH3 NFIC ARPC1B TCF3 MPL EPHB2 ACVR1 ACTG1 GFAP MAP4K2 DOK5 IFNGR2 PIP5K1C SPTB NFATC3 F2R TBP EFNA5 S1PR3 CDC42SE1 NF2 RPS6KA1 TNFRSF12A EPS15 PDIA3 EIF2S2 PTCH2 NTN1 SYNJ2 UBA52 NRIP1 ENPEP SH2D3C VEGFC ESR2 MAPK8IP1 DLG1 EIF4A2 YES1 CCL2 TFPI2 SFRP5 SUV39H1 H2BW2 CAMK2G MYLK2 BET1L GSTM5 GLRX HDAC2 INSR PDE2A DTX4 MMP19 SIN3A PLXNA2 RASA1 TRIO DRD2 HLA-DPB1 IKBKG PHB1 PDGFC HBEGF ALDH5A1 PPP2R2C PAK4 PLAU POLR2B FGFR1 VEGFB RPS6KA4 GRIN2A IFNGR1 HSPG2 BMI1 MR1 GZMB CAMK1D BRCA1 CLINT1 PRKACA IGFBP4 DBN1 MARCKS NFAT5 FNBP1L RHOT2 CSNK1G3 AOPEP PRKACB IL17D AXIN2 RICTOR TNK2 SMAD9 LAT2 PBRM1 FGFR4 PPM1L CAVIN1 CASP10 CNGA3 PLB1 HDAC5 SMARCAD1 PRKCA EPAS1 ROBO2 FBXO5 HDAC11 CTNNB1 PITX2 DLG2 CRP LTB PDPK1 SYK NBN CAMK2A SDC4 AK8 EIF2AK1 RELA FRS2 WNT1 TNFRSF1A TEP1 CHEK2 MYH10 MCL1 EPN3 PRKCD KLC1 TSPAN3 POLR3D TLR4 STAT3 CXCR4 RHOQ AGO4 SDC3 CRKL SEMA6A DLG4 LIMK1 RAPGEF3 PRKAA1 ITGA5 TBK1 KAT6B CX3CL1 CAPN6 PLD1 LIMS2 TGFB2 EPOR CCL18 ATP1A4 EXOC3 BIRC3 FZD6 CD79B THEM4 WNT7A PNPLA8 CACNA1H STAT6 PDE12 ATP6V0E2 CLDN12 CHRNA4 SOX8 TNPO1 THY1 CSF2RB CELSR1 SPI1 PLXNC1 EPHA1 EPN2 RHEB ARID1A GNAS RAB34 EIF4EBP3 ADAMTS9 SEMA3A CSF1 RRAS TSPAN2 DVL2 IGFBP5 LIFR PTPRH EIF2B3 RPL15 TIAM2 HMOX1 DYRK3 APP MAPK6 PAPPA ALDH1L1 MAPKAP1 ACTA1 RPS16 UNC5B EXOC5 RTN4R KIT ERBB2 TGFBR2 CPE PLCB1 GFRA1 CSTF1 SPTBN1 MDM2 RCAN2 EPO PLK4 TEAD2 USP6NL CD40 IL17A MUC5B E2F1 CCNB3 GADD45G EPHA3 ZFYVE9 GOSR2 DOCK3 CGN ATR CXCL11 TNFSF14 IPO5 TXNRD1 SNAI2 FADD CYP1B1 IGF2BP1 MTMR2 ABLIM1 MAPRE3 GAB1 STX17 ARHGAP24 PTPRM RPL32 ITGA11 TRAF4 TCF7L1 S1PR1 UBE2N GADD45B RARA WNT10A SRPK2 NUMBL LATS2 ANAPC13 FGF4 GREM1 MLYCD TUBA1A CNOT7 CFLAR PDE4C NRG4 ARHGEF9 CHI3L1 WAS PLCL2 VTI1B TEAD3 ADAMTS1 CAMK2D KPNA5 ATP6V1C2 TCF7L2 ARHGEF3 CDH12 PLXNA3 APH1A CCL21 MMP8 AGO2 MMP12 H2AX AP1G2 PARP9 IL18 EXOC2 TAB3 CAPN8 TP73 IQGAP2 MUC1 ARRB2 SLC25A5 CDH2 PDE5A CYFIP1 NFKBIA BMPR1A WNT2 DOK3 PLXND1 FGF19 SOD2 HDAC3 VLDLR TP53 CD40LG RAN FCGR2A MAP3K8 CXCL12 RPL34 DLL1 TXNRD3
